Gene lists read by software from the paper's tables and supplementary files (Rummagene). Names were converted to human gene symbols, whatever the organism studied; row order is not kept.

Genes (8): ALK CAMKK2 EGFR FER FES FLT3 GAPDH ROS1
Column: can-21-0732_supplementary_table_s1_suppst1.docx-0-Target_Gene
Caption: Supplementary Table 1 showing qRT-PCR primer sequences  Click here for additional data file

Paper: PMC8770599
